Gene lists read by software from the paper's tables and supplementary files (Rummagene). Names were converted to human gene symbols, whatever the organism studied; row order is not kept.

Genes (5): MMP13, AIFM2, GAPDH, SOX9, MMP2
Column: 42003_2026_10661_MOESM1_ESM.pdf-9-Group

Paper: PMC13751591
